Gene lists read by software from the paper's tables and supplementary files (Rummagene). Names were converted to human gene symbols, whatever the organism studied; row order is not kept.

Genes (7): BORCS7 CDC42 CPTP HBQ1 NCR3 NPRL3 POU5F1
Column: medi-104-e45869.nxml-Table_1-Exposure

Genes (29): ABHD16A AGER APOM BORCS7 C2 CCHCR1 CDC42 CPTP DXO EGFL8 FKBPL HBA1 HBA2 HBQ1 HLA-DQA1 HLA-DQA2 HLA-DQB1 HLA-DQB2 HLA-DRB5 HSPA1B MDC1 NCR3 NFKBIL1 NPRL3 PLTP POU5F1 PRR3 SIRAL2 SUPT3H
Column: medi-104-e45869-s001.xls-Supplementary_Table_2-Unnamed_2; medi-104-e45869-s001.xls-Supplementary_Table_2-Unnamed_4

Genes (18): AGER APOM BORCS7 C2 CCHCR1 CDC42 CPTP DXO HBA1 HBA2 HBQ1 HSPA1B NCR3 NPRL3 POU5F1 PRR3 SIRAL2 SUPT3H
Column: medi-104-e45869-s001.xls-Supplementary_Table_3-Unnamed_1; medi-104-e45869-s001.xls-Supplementary_Table_4-Unnamed_3; medi-104-e45869-s001.xls-Supplementary_Table_5-Unnamed_2

Genes (22): AGER APOM BORCS7 C2 CCHCR1 CDC42 CPTP DXO HBA1 HBA2 HBQ1 HLA-DQA1 HLA-DQB1 HLA-DQB2 HLA-DRB5 HSPA1B NCR3 NPRL3 POU5F1 PRR3 SIRAL2 SUPT3H
Column: medi-104-e45869-s001.xls-Supplementary_Table_4-Unnamed_2; medi-104-e45869-s001.xls-Supplementary_Table_5-Unnamed_3

Paper: PMC12622667
